Paper: PMC7586164
Gene lists read by software from the paper's tables and supplementary files (Rummagene). Names were converted to human gene symbols, whatever the organism studied; row order is not kept.

Column: 7176515.f1.xls-diffExp-Gene
Caption: Supplementary Materials of Table 1: the results of differentially expressed genes (DEGs) of healthy and newly diagnosed SLE population  Click here for additional data file
Genes (120): ADAR, ADGRE3, AKR1B10, ANXA4, APOL6, ARID5B, ATAD2B, ATP10A, ATP6V0C, BST2, C1orf56, CCL2, CCR5, CD38, CHMP5, CHST3, CIITA, CRNKL1, CRTAP, CTSL, CUL1, CXCL10, DDX60, EIF2AK2, EIF3L, EMP1, ENPP4, ETNK1, ETV7, FOXO1, GBP1, GCH1, GPR18, HERC5, HERC6, HESX1, HSPB1, HYAL4, IFI16, IFI27, IFI35, IFI44, IFI44L, IFI6, IFIH1, IFIT1, IFIT2, IFIT3, IFIT5, IFITM1, IFITM2, IFITM3, IGF2BP3, IL1RN, IPO5, IRF7, ISG15, KIF21B, LAP3, LGALS3BP, LGALS9, LHFPL2, LTF, LY6E, MROH7, MS4A4A, MX1, MX2, NAT1, NR1D2, NR2F6, OAS2, OAS3, OASL, OLFM1, OPTN, OTOF, PABPC4, PARP12, PELO, PFKP, PID1, PLAC8, PLAGL1, PLSCR1, PRR7, PSMB9, PTPRF, RASGRP3, RHOB, RIGI, RNASE2, RSAD2, RTP4, SAMD9, SCCPDH, SCO2, SIGLEC1, SKI, SLC1A1, SORL1, SP110, SPATS2L, SQLE, STAP1, STAT1, SYNC, TAP1, TDRD7, TNFSF10, TOR1B, TRIM21, TRIM22, UBE2L6, UNG, USP18, XAF1, ZBP1, ZCCHC2, ZNF266

Column: BMRI2020-7176515.nxml--Gene_symbol
Caption: Figure 5. Detailed information on the listed genes and their functions is shown in **Table 2**  Top 10 hub genes with high degree of DEGs in SLESTAT1IRF7MX1OASLISG15IFIT3IFIH1IFIT1OAS2GBP1
Genes (10): GBP1, IFIH1, IFIT1, IFIT3, IRF7, ISG15, MX1, OAS2, OASL, STAT1
